Source: Rummagene, which extracts columns of genes from supplementary tables. Genes are given as human symbols even where the study used another organism, and not in the table's order.

Genes (10): ARNT, ATM, FANCD2, IGF2R, KMT2A, MDM4, MYH11, PIK3CB, PIK3R2, STK36
Column: v1.xml-Table_1-Gene

Genes (5): ETV1, FLI1, IRF4, RNF213, ROS1
Column: v1.xml-Table_2-Gene

Genes (18): ABL1, ABL2, AKT1, ARID2, CTNNA1, EGFR, FANCA, FN1, IGF1R, JAK2, NOTCH1, NOTCH2, PBRM1, PKHD1, PRKAR1A, STK11, TNFAIP3, TSC1
Column: v1.xml-Table_3-Gene

Paper: PMC5623640
